Gene lists read by software from the paper's tables and supplementary files (Rummagene). Names were converted to human gene symbols, whatever the organism studied; row order is not kept.

Genes (41): MYB, CTCF, NKX3-1, ATF1, KLF4, BCL11A, MEF2C, NR2F2, EZH2, SOX9, GATA3, YBX1, FOXA2, AHR, TP53, TRERF1, KLF6, NR4A2, IRF2, TCF12, FOXA1, RUNX1, HLF, SMAD2, WT1, IRF7, TCF4, TCF7L2, MYC, PAX5, NFE2L2, NSD2, BCLAF1, SMAD4, FOXP1, ZFHX3, HNF1A, MAX, TF, ELF1, PGR
Column: 13073_2015_260_MOESM3_ESM.xls-Sheet1-Unnamed_1

Genes (24): ATF1, MAX, NFE2L2, PAX5, SOX9, CTCF, SMAD4, KLF6, AHR, HLF, BCLAF1, TCF12, MYC, TCF4, NR4A2, TF, KLF4, ELF1, RUNX1, TP53, WT1, GATA3, TCF7L2, MYB
Column: 13073_2015_260_MOESM5_ESM.xls-Sheet1-Supplementary_Table_7_Overlap_between_sets_of_significant_targets_of_a_TF_in_pairs_of_tumor_types

Genes (40): AHR, RUNX1, EP300, HLF, SMARCB1, TP53, MYB, YBX1, SUZ12, WT1, PAX5, BCLAF1, MYC, BCL11A, MAX, TAF1, NFE2L2, SOX9, TF, GATA3, FOXA1, NF1, KLF6, SIN3A, CEBPA, CTCF, TCF7L2, TCF4, RAD21, TCF12, MEF2C, NR4A2, ELF1, BRCA1, SMARCA4, SMAD4, FOXA2, SETDB1, RB1, KLF4
Column: 13073_2015_260_MOESM4_ESM.xls-Sheet1-Unnamed_1

Genes (24): SMAD4, ELF1, WT1, SMAD2, PGR, NR2F2, TF, HLF, AHR, CTCF, MEF2C, MYC, YBX1, MAX, SOX9, TCF7L2, KLF4, RUNX1, TCF12, BCLAF1, TP53, NFE2L2, MYB, BCL11A
Column: 13073_2015_260_MOESM6_ESM.xls-Sheet1-Supplementary_Table_8_Driver_circuits_involving_a_TF_and_a_partner_driver_tested_across_15_tumor_types

Genes (99): ROBO2, ARID1A, ATR, AXIN2, ARID2, NUP107, ARHGEF6, STK11, TBL1XR1, CAD, KEAP1, MYH10, EIF4A2, FN1, BRWD1, PBRM1, FAS, NDRG1, CCT5, ERBB2, AKT1, CHD4, CDKN2B, SF3B1, FBXW7, DHX15, ARFGEF2, MET, TP53BP1, CCND1, MDM4, ATM, AHNAK, EIF4G1, MAP3K1, CBFB, HRAS, MGA, BPTF, CDKN1A, EIF2AK3, CDK4, NRAS, CDKN1B, FUBP1, MED12, KDM6A, ARID5B, KDM5C, PTEN, ACACA, NCOR1, APC, FXR1, RBM10, CUL3, CDKN2A, MLH3, HCFC1, ING1, PRPF8, MED23, NOTCH1, MACF1, SEC31A, ZFP36L1, ACVR1B, KRAS, DIS3, CARM1, ASPM, CLTC, CHD3, BRCA2, CHEK2, CTNND1, ERCC2, CREBBP, MTOR, EGFR, PPP2R1A, IREB2, DICER1, SETD2, KALRN, CASP8, CCNE1, ERBB3, TFDP1, DDX5, PIK3CA, ARHGAP35, ZMYM2, MAP2K4, SMC1A, CTNNB1, FGFR2, MDM2, NUP93
Column: 13073_2015_260_MOESM6_ESM.xls-Sheet1-Unnamed_1

Genes (14): SMAD4, BCL11A, MAX, RUNX1, TCF12, BCLAF1, TF, MYB, TP53, CTCF, YBX1, ELF1, MYC, NFE2L2
Column: 13073_2015_260_MOESM7_ESM.xls-comparison_circs_mutex-Unnamed_1

Genes (78): CUL3, ACACA, SETD2, PRPF8, DICER1, ATM, MAP3K1, ERCC2, NDRG1, KEAP1, CDKN2A, CCT5, CBFB, CHD4, CAD, CHD3, CDKN1A, BPTF, TFDP1, MDM4, FAS, PPP2R1A, CCND1, ERBB2, FN1, MYH10, ING1, ATR, ARID1A, MET, EIF4A2, ZMYM2, EIF4G1, NUP93, SEC31A, MLH3, MGA, CARM1, KRAS, AKT1, IREB2, ZFP36L1, AHNAK, FXR1, DDX5, CLTC, CDKN2B, RBM10, ARHGEF6, TP53BP1, CHEK2, BRCA2, PTEN, CASP8, PIK3CA, ROBO2, CTNND1, HRAS, SF3B1, CREBBP, FBXW7, DHX15, ARID2, CCNE1, MTOR, CTNNB1, ARID5B, ACVR1B, EGFR, CDK4, MDM2, ARHGAP35, TBL1XR1, EIF2AK3, STK11, NUP107, NCOR1, SMC1A
Column: 13073_2015_260_MOESM7_ESM.xls-comparison_circs_mutex-Unnamed_2

Genes (57): ZNF292, CLOCK, HNF1A, NKX3-1, TCF4, MAX, PAX5, YBX3, SMAD4, ZFHX3, FOXP1, KLF6, GATA3, FOXA1, SOX17, ELF1, TFDP2, WT1, YBX1, NFATC4, RUNX1, SOX9, TCF12, MYC, TRERF1, BMAL1, ELF4, ZNF750, ELF3, SMAD2, IRF7, NSD2, ATF1, ZFP36L2, BCL11A, HLF, KLF4, EZH2, TP53, BNC2, NR2F2, PRRX1, FOXA2, AHR, MGA, TFDP1, PGR, NFE2L2, ZFP36L1, TBX3, NR4A2, MEF2C, CIC, IRF2, TCF7L2, CTCF, MYB
Column: 13073_2015_260_MOESM2_ESM.xls-Sheet1-Supplementary_Table_1_List_of_families_of_driver_TFs

Paper: PMC4719577
